Paper: PMC9637099
Source: Rummagene, which extracts columns of genes from supplementary tables. Genes are given as human symbols even where the study used another organism, and not in the table's order.

Column: 41467_2022_Article_34363.nxml--Gene
Caption: heart disease identified a number of variants in KCNH ether-a-go-go (EAG) potassium channels (Table **1**)  KCNH gene variants identified in patients with CHDKCNH1KCNH3KCNH5KCNH6KCNH7KCNH8
Genes (6): KCNH8, KCNH3, KCNH6, KCNH1, KCNH7, KCNH5
